Source: Rummagene, which extracts columns of genes from supplementary tables. Genes are given as human symbols even where the study used another organism, and not in the table's order.

Genes (8): ABO F11 F2 F5 FGG PROCR SLC44A2 TSPAN15
Column: v1.xml-Table_1-Trait

Genes (29): ABO ACHE BAZ1B BMAL1 CLEC4M EDEM2 F11 F12 F5 GCKR HRG IL38 IL6R KNG1 LPA MSL2 NLRP3 POLB PPARG PROC SCARA5 SERPINE1 SIGLEC14 STAB2 STX2 STXBP5 TC2N TSBP1 VWF
Column: v1.xml-Table_2-Trait

Genes (8): ABO F12 FGB KNG1 PLG PROCR SERPINE1 STXBP5
Column: v1.xml-Table_2-Locus

Paper: PMC4636909
